Paper: PMC10527584
Source: Rummagene, which extracts columns of genes from supplementary tables. Genes are given as human symbols even where the study used another organism, and not in the table's order.

Column: foods-12-03363.nxml--Sample
Caption: content of bioactive compound powders based on an extract of MAF is presented in **Table 5**  The total content of bioactive compounds, antioxidant, anti-inflammatory and bioaccessibility (BA) in vitro in before-digestion (BD) and after-digestion (AD) powders based on an extract of Malvae arboreae flosBDTACAAFRAPXOLOXCOX-2ADBA (%)
Genes (5): XDH TEAD1 PTGS2 LOX MTOR
